Paper: PMC8448863
Gene lists read by software from the paper's tables and supplementary files (Rummagene). Names were converted to human gene symbols, whatever the organism studied; row order is not kept.

Column: 41467_2021_25540_MOESM3_ESM.xlsx-Supplementary_S4m-Correlation_qPCR_RNAseq
Genes (16): SLC6A9 ENO1 ASS1 ANKRD65 PSAT1 PFKFB4 GPT2 SLC12A7 HK2 RRP1B SLC7A5 LSP1 SLC7A11 PKM RRS1 MPV17L2
